Gene lists read by software from the paper's tables and supplementary files (Rummagene). Names were converted to human gene symbols, whatever the organism studied; row order is not kept.

Genes (289): GPR161, ADAMTSL1, ESYT3, CPEB1, PCGF1, CFAP161, RER1, SLC9A8, CFAP54, CST3, ARRDC1, SULF2, EPM2A, H1-0, UNC45A, STARD10, ENOSF1, ADAMTSL3, DNM2, TCERG1L, TPPP, CTNNA1, TMEM165, LRP2, SULT1A1, AUNIP, WWTR1, MOAP1, APOD, KLHL9, PIEZO2, NDRG1, ZNF500, RAPGEF5, LDB3, SCYL1, MKRN3, WBP2NL, CEP19, AASS, RFLNA, DNAJA4, SNW1, ETFA, TECPR2, HINT3, PAH, TSC22D4, ZNF786, TLE4, C10orf90, ZNF43, CCDC146, MYO1E, SCART1, CDH9, RDH13, WDR49, HLA-DMA, EPHA6, HNMT, THEM6, CREB5, PNMA8A, AP1S3, C17orf67, PRIMA1, ITPKB, GOPC, SLC1A3, ZNF658, SPTLC1, DPH6, EFCAB6, ATP10B, GNG4, DACH1, CCZ1, ADRA1A, WDR91, TRIM28, ZSCAN5A, RUNX2, TM7SF2, LRMDA, FHOD3, ISOC2, PTPN14, TUBGCP5, PPARD, SLC36A1, TMEM144, SHROOM4, TCF7L2, TBC1D17, MGARP, HAPLN2, ERBB3, TBL1X, MAL, DBF4B, IQCK, RAB3IP, COL16A1, TMC7, ADCY6, CHI3L1, ZNF827, MRPS14, PTPRK, TDO2, STIL, CTNNA3, GPRASP3, RNF175, ZCCHC3, KIF9, ZP3, ARPP21, PILRA, NEGR1, RABEPK, GHR, ACOT13, PSMC4, CHORDC1, BUB1B-PAK6, NDN, TTLL3, GLRA3, CLYBL, REX1BD, RPP25, CGGBP1, TMEM215, DPYD, ERO1B, GLRA1, RNASET2, RBMXL1, MAMLD1, GABRG1, OSGEP, KCNH8, SLIT3, MFAP3, SAP30L, ZFP91, HSPH1, VCAN, ARHGAP27, CARNS1, PLP1, BANF1, SHF, VXN, BTD, SYNGR3, NOC2L, PLLP, KCNB2, CLDND1, HS3ST5, MAVS, RHBDL1, DOCK5, CBFA2T3, NEK3, LMO3, DNAJC21, ELL, SMYD2, DGCR8, FGFR2, PSME3IP1, CYBC1, CRYZ, KCNN3, C8orf34, SPATC1L, CSGALNACT1, BAG2, ZNF526, CDK5R1, SGK1, CSNK2A2IP, ERMN, C2orf80, THSD4, SATB1, CD226, KIF26B, PSMD10, TRIB2, ULK4, MYDGF, PEF1, FRMD6, CD247, GLUL, CA5B, ENOX2, FTCD, SNX31, SUSD6, SCD, JUNB, FGD6, HIGD1C, PSMB6, ZNF554, CYP4V2, CD63, CAPN13, ENPP2, SLC16A9, DDIT4, EFHD1, CYSTM1, SLC5A11, ZNF268, SLC14A2, ZMAT1, MOBP, TMEM200C, MSH4, MYO1B, BTG1, HNRNPL, CNP, MOG, DUS2, PPP1R35, TMEM201, ARSG, CHST1, CCNJ, MICOS10, YBEY, EPHA7, ST8SIA6, ECSIT, TMEM243, MCOLN1, PRR18, C8orf76, MRPL28, COX5A, U2AF2, DOCK1, GALNT8, SLC22A15, MAN2A1, SHC4, PID1, LRTM1, AK5, NCKAP5, BAIAP3, PIP4K2A, CNTN2, MIPEP, PHF19, CDC42EP3, SREBF1, FZD1, SPATA6L, TXNIP, SLC5A3, ANAPC1, NDOR1, FER1L5, DNALI1, CEBPZOS, ANKRD44, EHHADH, RTP5, PCSK6, L3MBTL3, SCN7A, STK3, LIMS1, ZNF114, CERCAM, MEIS1, GPM6B, IFNAR2, SPATA17, MRNIP
Column: 12859_2024_5935_MOESM3_ESM.xlsx-GABAergic_neurons-gene

Genes (354): CAT, OTX1, CIMIP5, NNMT, ADGRG6, TRH, GPR6, NTS, FAAP100, NR4A1, CDK11A, IGF1, NMU, PLS3, ADM, NKAPL, TMEM198, MEI4, LHX6, FREM2, RASL10A, KCNJ4, VAX1, SLC26A3, STK31, NCAPG, TRPM6, CMTM5, ZBBX, BACE2, CYBB, VGLL3, SYNDIG1L, PGAP3, SNTB1, SP9, CNGB3, ACKR4, IGSF1, ADCY10, ARSD, MME, LHX5, SPC24, TACC3, RUBCNL, EN1, SLC30A3, KLB, SCUBE1, MYO10, ECEL1, ANKRD53, CLMB, L1TD1, LGALS1, ETV1, METRN, FABP6, ERBB4, CIRBP, TMEM141, RASGRP1, WFDC2, SLC25A10, LHX9, SALL3, DNAJB1, SLC6A3, IRX1, SP8, DUSP19, PAX5, VIPR2, SVEP1, EGFLAM, AFMID, TRIM5, CCBE1, ISL1, TUBB2A, ADGRG1, PTGR2, KIF19, ARX, PLEKHF1, GPR22, ZNF19, CBLN1, COBLL1, CPLX3, EMX2, POU3F4, MAL2, PATL2, INF2, DRD3, CA2, HCRT, POTEC, MED16, RNASE1, ALDH1L1, SLC25A5, POU4F2, IQCN, KITLG, LILRB3, LDB2, PPFIBP2, SRPX2, TFAP2D, PAX6, HLA-DMA, PHYHD1, PPP1R1B, KCNH4, DLX1, CHRDL1, GABRQ, BORA, KCNF1, SLC12A7, FKBP1A, NPTX2, NOP2, ONECUT2, CHRNA5, POU2AF1, C8orf88, ASIC4, PIK3R6, ADAMTS12, GNRH1, JUNB, PTP4A3, SMARCD2, COL4A3, RAMP2, MBNL3, TSHR, C10orf143, POU2F3, PTGFR, PRSS12, SYNE2, CHDH, FMO4, DENND3, PLAUR, ZNF662, CNPY1, MIDN, SHOX, CD163L1, TUBA1A, KLHL14, MRLN, PRKCD, ST3GAL6, OTUB2, CHRDL2, PLCXD1, TXNIP, DRC12, EFS, TFAP2A, GLIPR1, TESC, SULF1, HSPA1A, NKAIN4, IRX2, NTNG2, ANXA2, RHPN2, CHRM2, ACTN2, EGR4, FBXO48, GRIN2C, SHISAL2B, ARHGAP31, SYNPO2L, MX2, WIF1, MYOF, NKX2-1, SNX31, ZNRD2, DUSP5, ZNF700, ANO3, FSTL1, NPEPL1, CCDC110, AMER1, ARC, CLIC6, TINF2, DLX5, PRKCH, COL22A1, F11, PBLD, SLC14A2, FAM107A, CTXN2, NR4A3, SOX1, STING1, RGS16, APH1A, LCNL1, ITIH5, RORB, NUDT1, SMKR1, PKDCC, KCNE2, LRRC53, H2BC21, MET, KRTAP5-11, CACNA1H, NPFFR1, LYG1, C11orf96, HLA-B, SAMSN1, MYH15, PLK5, ZSCAN1, PLCZ1, DLK1, RIN1, CPNE7, DCT, SCARA5, PAQR7, RPRM, SLC18A2, MND1, LPIN3, NR2F2, PCSK1, TMEM107, FOXG1, NMB, ISLR2, CYP39A1, RCN1, IFITM2, S100B, OPRK1, DACT2, RASD1, CREB3L1, GADD45G, VIP, ANO2, PITX2, MAMDC2, DDX60L, TDRD5, ACOT2, CASR, ENO3, SGK2, CRACR2A, TRAPPC6A, RGS14, MYOT, MCUB, GYS2, BNC2, TMEM158, OPRD1, RBP4, C1QTNF9B, NKD1, HOGA1, SERPINH1, RBM24, AQP4, C14orf39, TMEM150A, SOX14, ANAPC15, SLA2, SERTAD4, NIBAN1, LMNTD1, IRAG1, DCLRE1A, FAM43A, TAL1, NUDT14, PAX2, DTHD1, NEK3, TEX14, SLC6A5, DLX6, IL3RA, FOXB1, C11orf65, C9orf153, PTK2B, TAC3, SORBS3, SOX21, GOLGA8M, CTDSP1, NPAS4, PKHD1, CCDC9B, GLRA1, MGME1, GDA, CCNB1, EXOSC4, ITGA6, PROX1, ADAMTSL1, TACR3, MSH4, ZNF829, GATA2, C1QL3, CHPF, KCNJ12, MVP, FBLN1, CBFA2T3, TMOD1, ARHGAP36, PAX8, RBM3, CARNS1, LYPD6, INSC, KIF17, MBOAT1, TSPAN11, LDAF1, POLE, CPB2, FOXA1, MEIOB, GABRR2, ADGRD1, USP44, MXRA8
Column: 12859_2024_5935_MOESM3_ESM.xlsx-Inhibitory_neurons-gene

Genes (780): CHI3L1, BOLA1, APBB1, COL5A1, CHADL, DRAM1, NALF1, GRID1, CNP, RGS11, TRPM6, KLK6, H3C6, CLIC2, FAM13C, CFAP161, GPIHBP1, SLC6A8, EFCAB7, KCNJ10, TRPV5, CYP7B1, ARPP21, PI16, TMT1B, CLDND1, SEMA6A, MYOM2, APC2, EPB41L4B, FRRS1L, SCART1, UNC5C, FUT9, VXN, HRH1, PHLDB1, IGDCC3, PKIG, CNDP1, PPP1R9A, TGFBR3L, TRIM9, FGF12, HEPACAM, SLAIN1, LIMCH1, CHST6, PLPP2, GNAZ, SRCIN1, NKX6-2, UPP2, AZGP1, CMPK2, DNAI3, H1-3, GNAO1, CNIH2, PREX2, ZBTB2, WSCD1, SLC6A1, NEGR1, SCD, GALNT15, ADCY5, CKS2, ST8SIA6, SOX10, LGI4, ICOS, CCNG2, PDCL2, TEX9, SLC23A3, ATP2A1, PAQR6, RNF220, AMOTL2, EFNA1, IL34, RBP1, NLGN4X, RCAN2, AFMID, IQGAP2, CDC42EP1, ADAMTS14, NXPH2, SH3GL3, MAL, ZNF79, FAM131B, TPPP, ENPP2, RAB3C, RNF128, PPDPF, PPID, HAPLN2, MYO1A, CELSR1, FA2H, SAXO2, TRIP10, PAPPA2, DNAJB1, CRACD, ACTN2, PTPRS, TRAM1L1, DMRT2, EDIL3, DYRK4, CKS1B, NECTIN1, SNAP91, CNTNAP4, ENAH, PPP2R2B, CADM2, BRSK1, RPP14, PLLP, NRBP2, H2BC11, IFI44L, OLIG2, FAIM2, CD22, PALM2AKAP2, STMN4, ELAPOR2, CLVS1, PLCH1, KIF6, MEIS2, NAIF1, CREB5, PBX4, STXBP5L, KCNAB3, NFIB, SLC24A2, GSG1L, LTBP1, COL16A1, HECW2, CACNG8, MARVELD1, ADAMTS4, CACYBP, AMER2, FRMD5, TMEM179, SPATA33, CCDC122, MMAB, PTPRK, SHROOM1, EPB41L4A, SH3D19, PHYHIPL, ENOX1, KIF14, ASPM, TMEM151A, VSIG10L, SH2D3A, GAS2, LIFR, AKAP3, ANK2, PRCD, PTPRZ1, TMEM178B, RDH10, CD70, ANK3, CNKSR3, FRMD6, B3GAT1, SPOCK1, NLGN3, MTA1, SERP2, ZNF256, LGALS3, RAPGEF5, ABCA12, MMD2, GJB1, SCN1A, BCL2L12, SYT11, CAMK2A, SCN2B, DNALI1, PPP1R14A, ERMN, LGALS4, H2AC19, GAGE10, TRAPPC2L, IL12RB2, HDAC11, CENPF, THSD4, C11orf21, IRS1, PDZD2, CARNS1, AKR1C1, GXYLT2, SVEP1, FAM227A, SEMA3B, NKAIN2, TRIM2, KCNH8, ABCA5, LONRF2, LSAMP, SEC14L5, RNF152, CPNE6, INPP4B, ZNF667, SLC5A3, ABCB11, SLC16A10, TCP10L, CMTM5, PCDH15, CRYZ, SPNS3, FAT4, TTYH1, ERLN, CACNA1E, CHN2, HPN, CYP46A1, THRB, GREB1L, ROBO4, KIF5C, H1-2, LHFPL4, BEX2, TIPE3, ASIC2, TMEM98, TUBB2A, KLHL27, NCAM1, CALML4, APBB2, FAM222A, GRIA2, NKD1, VAT1L, NRXN3, RNASE1, NHSL1, CDK14, LRP2, NPY1R, LIPE, ABTB2, MOG, OTUD7B, MAGI2, KBTBD11, CLEC12A, KCNG1, GJC2, COLGALT2, TMEM132B, HS3ST5, VWA1, ADGRL3, REEP2, COQ3, NLGN1, CABCOCO1, PCDH9, SVOP, TIFA, FBN1, CHRD, KLHL4, SPAG6, RETREG1, STOX2, PLXNB1, RGPD1, DLC1, BNIPL, TF, FZD7, TRPC3, SPINT1, MECOM, GABRA2, SORCS2, ADARB1, ACSBG1, UBXN11, ZNF544, KCNE1, TTLL7, SYT1, LOC102724594, CORO2A, TLCD4, RORB, ST8SIA5, SHC4, SHB, CAVIN4, PLIN2, CPXM2, UGT8, ZNF135, CLEC19A, TIMD4, CLEC1A, APLP1, SPMIP1, CNN2, DPP10, SLC48A1, CELSR2, DPF3, TAFA5, ACVR1C, BAIAP2L2, PRSS23, PHF24, FAAP100, DAPK1, CISH, AK5, CKB, IL27RA, ISCA2, SOX15, TMEM132D, COL4A5, DNAJC6, CRIP2, NDUFC2-KCTD14, CRB1, ZFP69B, VSTM2B, POLR2F, RHOU, ZNF704, CFAP74, CRACR2B, EFS, CMTM8, RNF175, ECM1, NTSR2, GPNMB, HR, PMP22, CHRFAM7A, RNF144A, SLC1A2, GRAMD2B, CHORDC1, TYRO3, STXBP6, GALNTL6, FAM124A, GSTA4, MCAM, SOX2, NTRK2, TACR3, TMEM125, KRT8, ST18, DOCK9, ELOVL7, LMTK1, TUBB4A, H2BC14, C1orf198, H4C5, NDC80, TLL2, TRPM3, EPHA3, TAFA4, CDCA7, CCDC71L, MYL5, NKX2-2, PTN, ZNF462, ROR2, MYH14, IFIT1, VSTM4, CERCAM, BAG2, FBXL2, FAXC, FKBP4, SGCD, PTPRF, CDKL2, RGS7, RARB, LTBP2, DCDC2, COL4A3, MAP7, GRIP1, CSRNP3, ZFP92, CDH1, ARHGAP10, MGAT4D, SGIP1, ACSL6, CAPN13, BIRC5, LMCD1, PTPRD, NIPAL4, AP5S1, TUBA1A, ROR1, FIGN, ADCYAP1, COL11A1, IL1R2, IGSF8, LAMA2, MAP1A, ZNF683, NRXN1, CD151, CTTN, MAG, LRAT, FAM169A, COL25A1, ST14, PZP, SFTPC, IHO1, GZMH, LGI3, MROH8, CHRM2, CALN1, S100B, ZFP2, EFCAB6, ITM2A, TMEFF2, HSPA2, USH1C, PKDCC, SOX6, SULT1C2, ASIC1, GRIA4, CYP2J2, GPR37, DAPK2, CDH11, TLCD4-RWDD3, EFR3B, PHACTR3, CDH19, ATP10B, WHRN, PAQR5, AGBL4, VWC2, ARK2C, GALNT13, GASK1A, CCNB3, H1-4, MYBPH, TCTN2, PPP1R16B, SPOCK3, MAP1LC3A, KANK1, MARVELD3, AKAP6, GRM7, DTX4, DMD, DDIT4, SPR, B3GALT5, DLL1, CPEB1, ROGDI, TTC39C, DZIP1, HPCAL4, GPC1, LRRC75A, ICA1L, H2BC9, STIP1, SHANK2, BEX1, KIRREL3, GPR173, CFAP221, RGS4, TEX14, GPD1, DIPK1C, GPRC5B, ALDH1A2, H2BC26, LRRC4B, RANBP17, SNTB2, MEGF10, NKAIN1, JAM3, GRIK2, TLCD3B, RAB11FIP4, SYN1, FAM229B, CADPS, AHNAK, GCSH, MPP2, SCAMP5, RAB40B, TMEM141, NPFFR1, MPDZ, SCD5, EMP2, MSH4, ZNF763, COBL, TPPP3, SH2D2A, PLPP3, KLHL32, ARNT2, LSMEM1, LYRM9, NIM1K, RAB42, CHRNA4, NECAB1, FGFR2, APOD, KIF1A, SHROOM4, CDH8, DSCAML1, NPTXR, NOVA1, ANO4, CCNE2, ABCA2, ADGRB2, AQP1, ASPA, DPH1, LRRC17, IGSF11, MARK1, LRRTM3, HHIP, C12orf43, CASKIN2, KIAA1755, SDC4, IL1RAPL1, PRIMA1, MEIS3, SLC13A3, OPCML, FBXL7, GNA14, SLC2A10, C10orf90, DAB2IP, BCAS1, PPP2R2C, EPHX4, NALCN, ARPIN, RAI14, LDB3, WDR17, MRPS6, RTKN, GPM6B, PDE6B, GREM1, SLC6A17, PLP1, PCBP4, PAIP2B, PTGER4, ACTN1, OLIG1, KEL, MEIS1, KCNK17, PCDH7, LZTS1, SLC16A7, TMEM269, LINGO1, CTNND2, IL18RAP, FAXDC2, SLCO1A2, SUOX, ART3, NTNG2, SLCO1C1, CACNA2D1, OPALIN, NRXN2, SLITRK2, ZFHX4, PLS3, HIP1R, DNM3, KCNB1, EYA2, H3C10, LFNG, GFRA3, ERBB4, TPH1, TAGLN, LONRF3, BAALC, SPINDOC, SMOC1, CDC42BPA, CADM4, RNF103-CHMP3, MOBP, MAPK8IP1, CTNNA3, NCAM2, C14orf132, PNMA8C, HS3ST1, HSPH1, CDH2, CNTN2, PGAP4, ZNF536, TMEM235, SYT9, CIRBP, SLC45A3, CD38, DNAJA1, RSAD2, HFM1, NEK10, PTGDS, GLRA3, TMEM97, SLC14A2, PCDH17, CPS1, NPHP1, PRR18, HEPH, CENPI, MS4A14, NFASC, TMC7, RFTN2, ARHGAP33, TP53TG5, FAM171A1, EID3, CENPA, SHANK3, USP54, DNER, PDP1, MYRF, GSTO2, CHPF, NR1H4, NGRN, TUBB2B, NCKAP1, ASXL3, TRPV3, EPB41L1, ARG2, DNAH12, CETP, NKX3-1, ICAM3, KNDC1, H4C15, SYT14, CTXN1, ZNF366, ABCA8, PDIA2, ETNPPL, ANKDD1B, FCGR2B, RSPO4, HID1, ANKRD55, CCL5, PSAT1, SH3BGR, GPR37L1, CLDN11, CENPW, NMNAT2, ADAMTS19, RASGRF2, EIF4E3, KIF4A, PDE1C, ACRBP, ENPP6, NELL2, PRUNE2, DUSP19, HCN2, SLC14A1, SH3TC2, COL23A1, PLEKHH1, MVK, GPRC5C, LRP4, LANCL1, CUX2, ADAMTS7, MTMR7, HSD17B8, PRTFDC1, SLC16A8, GRM3, HTR7, STMN1, H2BC21, CACNA2D2, SYNE4, CCDC178, RASAL1, ARHGAP23, ERBB3, SPACDR, ST3GAL4, TCERG1L, SLC6A15, EIF1AD, TAMALIN, MARCKSL1
Column: 12859_2024_5935_MOESM3_ESM.xlsx-Microglia-gene

Genes (604): DACT2, XDH, FZD1, IRAK2, LRRTM1, SFN, PI15, MEOX2, C1orf105, TRAM1L1, KCNE4, LYPD6, CLDN4, KCNG1, DDX47, IHO1, CARD6, MSRA, CES3, OGFRL1, PDLIM7, DNAH2, CCR3, CIMIP6, SULT6B1, MCAM, ZIC1, IGDCC3, F3, TM4SF18, RIMBP2, GDF5, RIMS4, ADRA2B, MT1F, DLGAP3, SNX31, DCT, SIX5, CD8B, VSIR, MAFF, GPR39, CD74, ASPM, CARD11, KRTAP5-9, IGSF1, DRC7, H3C6, RAP2B, EN1, RPRML, SLC16A4, CTF1, SLC28A2, HSPA1L, CREG2, PABPC1L2A, PALMD, NPFFR1, SPR, PLB1, CAB39L, RAPGEF4, SLC38A2, CCDC62, JDP2, ARL5C, CELSR1, PCYOX1L, ARSD, MGAT5B, SLC35F3, RAD54L, SQOR, MLKL, NMNAT2, MSR1, SPIN2A, IQCN, ZIC4, FBXO5, EPHA3, PRDM6, TRPC5, GRIN3B, LBH, SPAG5, KLHL17, EPHB4, BIRC3, CFAP221, CIROP, ARTN, S100A6, FCGBP, ZNF705G, LPL, AFF2, NRN1L, TEKT1, PAGR1, LONRF3, SPRY1, ZNF683, TNFRSF25, VAX2, PLEKHG2, JPH4, ESCO2, ITGA10, CHST8, TRIP10, CABP5, IL10RA, PLK4, CHGB, NOXA1, SUN3, CES5A, GAL3ST2, ARHGAP27, FZD7, PLPPR4, DCLK1, OR2C1, SLC7A11, PRR22, APOC1, MYH13, ADAMTS14, DMBT1, MRAS, ARRDC4, UPK1A, HSPH1, GPCPD1, BTG2, CPNE6, GSTM3, HOXB2, STK17A, CDKL1, KLRG2, GYS2, MMP17, CSRP2, RBM48, GRIN2B, CFAP161, TNR, COL5A2, DNAJA4, SERPINH1, NAALADL1, THRB, ARHGEF5, ARL4A, SAMD9, GRK5, GABRA3, NPY2R, SLC35G4, VASH2, KIRREL2, MAL2, LDLR, GALNT3, FHOD1, TMEM102, EPOP, SLC8A3, NOSTRIN, IMPG2, GAREM2, DNAJC28, ZDHHC19, MROH9, SSUH2, SCTR, PCARE, MKNK2, BBC3, RBP1, PROM1, ARHGAP20, BPIFB1, ANKRD18B, C1orf94, RSPO3, SLC26A7, DIRAS3, OCA2, KLF11, GAS2L1, FCGR1A, PLOD3, TNFSF13B, DMRTA2, HSPB1, SERPINC1, FAM90A26, IRX3, EEF1AKMT4, EVA1B, FFAR1, PTPN6, SPMIP8, GYPE, CHMP4C, PDGFD, ADAMTS12, ECHDC3, LSMEM1, LY96, C5orf47, RAMP1, GRIN1, U2AF1, SAXO5, HSPA4L, PGAM2, PVALEF, FLVCR2, FOXG1, TMEM179, C10orf67, VSIG8, ACR, CYBA, SLC45A2, DERL3, EFHD2, COL6A6, TBX6, CCNI2, FANCC, ACOT12, SNCB, TROAP, LANCL3, C1QA, EFHB, NXN, PHF21B, GLYAT, FAM221A, GIPR, G0S2, CCNB2, CYP2C18, IL2RA, BAG3, FAM89A, PKHD1, C9orf153, CATIP, CFAP69, PCDHGB4, P3H2, MSH4, TREM2, JMJD6, EHF, PMCH, DCST1, FBXL22, GABRA5, STK17B, STING1, STIP1, MAEL, ANXA1, NIBAN3, ST8SIA1, TG, ANKRD30A, NLRP10, CASQ2, STARD6, CEACAM6, KIF24, LPCAT1, CLTRN, CTRB1, IHH, DNASE2, CLPSL1, ADRA2A, CASP7, PPM1E, ARID3A, TTC6, CASS4, STEAP3, ABRACL, HEYL, FHDC1, RASD1, RASAL1, PAX3, KANK2, LRRC36, TMPPE, OPALIN, NUDT18, ETV2, GNG3, CAPN8, NBPF26, FBXO24, TMEM269, PRSS51, IL1RAP, FBXO2, ALOX15, IGFBP4, VSTM1, ICA1, P2RX5, GPC3, PRMT8, MYRFL, EN2, CDCA3, ANKRD18A, GRIK3, GBP2, CDH6, LRATD1, ZSCAN1, SOX3, XRCC3, HSPA1A, FERMT3, BLM, SCN9A, AKR1C1, ST8SIA6, NTSR1, IPCEF1, TNS3, COL9A1, GSDME, DEPDC1B, C4BPA, PCDH20, JAM2, CLIC6, ARG2, H2BC11, LHFPL2, CCN5, CENPM, MT1H, BDKRB2, BAALC, AMER1, OR7C1, CPA4, ZNF816, ANO5, GPR153, TMIGD3, PPEF2, GLIS1, HLA-DMA, GPRIN1, TNNT1, BACE2, DPP4, SAPCD2, RHEBL1, MCTP2, SIRT4, CNBD1, CHRNA10, MXRA8, ZNF516, OR2T6, NKAPL, CTHRC1, DLK2, HSPA1B, HLA-DOB, SYTL4, ANKRD7, KLK14, OSGIN1, MAFB, RSAD2, PCDH18, KLHDC9, ENDOU, TFPI2, CLVS2, KRT83, MRPS6, HS3ST4, PCSK1N, CERS6, PTGES, C11orf87, HK3, KCNK13, AGAP2, CFAP73, ASZ1, CHORDC1, FMO5, KLHL33, MUC22, LRRC61, BCO1, TMEM40, ZMYND15, C17orf67, PASK, TMEM106C, TMEM108, RTP5, CHDH, ALS2CL, OAZ3, SH2D6, CHEK2, TSPYL6, CFAP61, PITPNM3, TLR7, DNAJB1, C1QTNF2, PTPN3, TBC1D4, ZDHHC23, GJB2, JCHAIN, NID2, NPC1L1, NPAP1, GTSE1, HLA-DRB1, GRAP, MAPK11, TP53TG5, CDK11A, FZD9, NDST3, SCIN, RHBDF2, PNMA5, PCBD1, ACSM5, B3GALT2, DYRK3, SOWAHA, RGS7BP, KIT, AZU1, ZNF311, HLA-DPA1, ANXA9, DNAJA1, KCNQ3, VEPH1, CPNE7, SLC24A1, AKNAD1, MLANA, SLC16A6, CHP2, ERICH6B, FBXW12, HES4, POMC, CROCC2, TNNC1, ENTREP2, TPH1, PPIAL4G, PXT1, CIRBP, PRAM1, SLC16A14, ZNRD2, TMEM176B, NUPR1, SLC1A5, ZNF547, CAMKV, LYPD1, MALRD1, MN1, MSH5, SPMIP10, RANBP3L, REEP1, CORIN, TMEM150B, IL17RB, P2RX6, MELTF, PDE2A, STEAP1, PLAAT1, BAG2, SLC6A17, URGCP-MRPS24, MCOLN2, LVRN, CACNA1G, SOX4, IQCJ, TPD52L1, RSPO4, CCDC175, FBLN5, CETP, HSPE1-MOB4, SLC5A3, BICDL1, GNG5, EPHB3, CLVS1, TUNAR, GADD45G, CAMK4, SAXO1, S100A4, FUT3, BTN3A3, CACNG4, CKS2, FKBP4, ADPRH, CEBPD, AGBL2, CDH23, P4HA2, SLC2A9, PEDS1-UBE2V1, CD37, HHLA2, SLC22A14, HIGD1B, KCNIP3, MT1G, CENPK, CDK2AP1, STK31, NRIP2, ZIC5, PNLDC1, SLC9C1, CIMIP4, RAD21L1, FAP, RAB20, SGO1, FCER1G, EGR1, SLC25A18, CAMK1G, SERPINA1, CRABP1, CHI3L1, HUS1B, MOXD1, BMAL2, PADI3, INSM1, NDUFC2-KCTD14, MS4A6A, ANKRD2, RFX8, SLC9C2, OXTR, SP140, GOLGA8M, SLC4A5, ADCY10, HLA-DRA, TMEM178A, MET, MTHFD2, BTN3A2, SLC22A8, SERPINB8, L1CAM, RNF122, TEAD4, OAS2, BMPER, FOSB, FHL3, COL27A1, BDKRB1, PTH, HSPB9, PLCL2, DDIT4L, FBXO17, LRTM3
Column: 12859_2024_5935_MOESM3_ESM.xlsx-Oligodendrocytes-gene

Genes (286): HSPA1B, VTN, DNAJC30, SLC1A5, FRZB, SLC25A10, PGBD4, NKX6-2, CACNG1, CACNA1B, HLA-DMA, ADAM33, NOSTRIN, PPP1R14A, ANKRD30A, DCN, ZBBX, CYB5R2, NR1D1, HAPLN2, SEC14L5, ADAMTS9, HELB, MT1G, LOC102724594, ZBTB22, ZNF385B, ZIC1, SEM1, KCNS3, CD38, ODAD3, ADAMTS20, TUBB4A, IZUMO2, HDC, HIGD1B, SMIM5, ASPA, COL6A6, PAPPA2, SV2C, TLL1, GPD1, ITGA2, KCTD4, HSPA1A, NFKBID, CLVS2, EOLA2, ADGRV1, HMG20B, ATXN7L3, GRHL1, RDH10, LOXHD1, SULF1, DIRAS3, NFATC2, CCDC33, CTNNA3, FLT1, NEXN, VPS37B, CD226, MBOAT1, SMIM31, LMO1, USH1C, CLDN14, LRP2, SHOC1, LPAR1, NPAS1, ADAMTSL4, CCNJL, CCDC81, ZNF749, KCNQ4, L3MBTL4, C9orf153, CCDC24, MYO1E, TAS2R31, MOBP, SGO1, CARNS1, GLRX, TRAM2, CHORDC1, MCAM, H2AC6, PRAG1, STAP2, CREG2, HSPE1-MOB4, PIPOX, POLR3GL, SLITRK6, LHX2, GNB1L, NGF, AHSA1, JHY, CRYZ, CDKN2A, HS3ST5, GPR37, SLCO1A2, NXNL2, NECAB1, TMCO4, STIP1, ZNF564, SLC6A15, SPATA2, CYP39A1, ENTREP1, PLIN1, RNF125, MYO7B, DACH1, GLIPR1L1, LAMA1, CNTN5, FOLH1, KIAA0040, DCTD, FOXD1, DNAH11, PITPNM3, PCDHGA1, HHIP, C17orf67, DNAH1, VGF, LONRF3, HSPA1L, LRRC39, ADAMTS4, ELFN1, SYNPO, CFAP161, RHBDF2, POLR2J2, PAPLN, STK31, TPPP3, MUC20, FAHD2B, GARIN2, RAVER1, MEOX2, SVEP1, HSBP1L1, TTC34, HES1, EPHA3, ZNF747, BANK1, GJB1, ARC, GSTM5, AK7, RELB, FAM227A, ELOVL1, DRAXIN, PLCH2, KLRD1, DOHH, TAGLN, SLC13A4, HEPH, NR4A1, ERMN, RBM15B, HOXB4, HCN2, MICA, CERS3, ZNF526, LDB3, IGSF10, CLDN11, TEX15, PRORP, SNX31, C1QL1, IL17RE, GPER1, AKR1C3, MMP26, OLFML2B, ST18, SLC45A3, GLDN, MSH4, LYPD6, RNASE1, TMTC2, SYCP3, FOXG1, PI16, KCNJ11, CACYBP, BCAR3, CCBE1, INA, NOS1, ZSCAN1, GRIN1, RGS2, TLL2, ZNF205, SLIT1, PCDHA9, DPYD, BNIP1, TRPM6, ZNF467, TTC6, STAB2, GRM3, CFAP221, POPDC3, MYO1A, TMEM186, PYCR3, JAKMIP1, EN1, SEZ6, LRRC63, AKR1C1, VPS18, HES5, SELENOV, NPIPA8, SLC14A1, IGFBP2, PALM2AKAP2, CAV3, TMEM125, C18orf21, BAG3, B3GALT2, IFITM10, OPALIN, TRIM59, DRC11, APOLD1, CYP21A2, MEI4, GREB1L, SIX3, NKAIN2, PDC, TMEM144, RFX8, HES4, MAEL, C21orf91, SVOPL, U2AF1, EDDM13, BICDL1, NR2E1, TP53TG5, MAP1LC3B2, GABRA2, NBPF26, C20orf204, MYO1D, PDIA2, SLC22A2, PTPN6, RAB13, SORCS2, SEMA3B, SERPINH1, C8orf89, GCA, GPR22, JMJD6, PDE1A, SLC5A3
Column: 12859_2024_5935_MOESM3_ESM.xlsx-OPC-gene

Genes (494): LMOD1, LUZP2, LGI3, AGT, BCAS1, PLIN2, EFHB, PSPN, LOC102724594, PLXNA1, ERBB4, MPZ, GPR85, JAKMIP1, ETNPPL, ARPP21, HRCT1, UCP2, CCDC117, GPR75-ASB3, GSTO2, PAAF1, CREB5, NME6, PPOX, ZNF687, GRIA2, WHRN, PCDHB3, FKBP4, TUBB2B, VWA5A, TBC1D32, LAT2, MRPL34, JPH2, AGTRAP, NUDT12, CYP1B1, XYLT1, HSPE1-MOB4, BEND6, GDF11, MBP, LUM, MAPK11, YIPF7, KIAA1755, ZNF275, KCNK3, FABP7, KIRREL3, GAS2L3, PCK2, PCSK1N, CNDP1, MSANTD1, PKIA, HTRA1, SUGCT, HSPA8, DENND6B, COL25A1, F10, ABRAXAS1, ASCL1, SLC16A1, PNMT, ADAMTS17, CDH20, RRAGD, SPAG8, ABHD3, BBS2, ERAL1, CARNS1, HAPLN2, PLEKHH1, CNP, THAP7, AKR1C2, TBX15, TAFA1, CLDN1, GPM6B, MRO, CEP83, DHRS11, SLC4A8, TMEM59L, OLIG1, S100A1, SULT1A1, SAAL1, SRCIN1, SLC25A41, TYRO3, ASPA, SAMD5, COL9A3, HAUS8, CIRBP, NSG2, SH3GL3, AIP, CCT5, INHBA, HSPA1A, SOCS2, NKAIN4, TBXA2R, SGK1, NLGN1, MLPH, APLP1, PHLDA3, DEPTOR, SHANK2, SEC14L5, TMEM132A, COBL, WDHD1, CHMP1A, SRC, PRSS3, CMTM5, NRCAM, PTPRD, BORA, NBPF19, MSH4, ADAP1, FGF14, EPHB6, ZDHHC11, IQGAP2, ANO4, BAIAP2, SYT15, LHFPL3, ZNF492, GPRASP3, ANGPTL4, RHOU, HSD17B10, HMGN2, NOX4, TSGA10, IGFBP2, ZNF302, NKAIN2, KCNK2, TMEM200B, C2orf69, THRB, HSPA4L, ATG5, POLR2H, EGR1, DDR1, KIF26B, RIMS3, GEMIN2, PI16, HSPE1, HGF, ABHD10, GBP2, SPNS2, ARG2, SNX11, CCDC68, MAFB, SLC26A3, SLC5A6, PDCL3, PPP1R1B, HSPA1B, SLC6A8, FYB1, MCUB, RASSF2, CHI3L1, STS, NSUN3, PQBP1, FRMD4B, ZNF488, PCDH19, NEK5, GATM, SDC4, NKX6-2, GRIA4, POLD4, FAM43A, TP53TG5, FRMD5, KCNQ2, SLC4A11, ST18, KRABD1, PACSIN3, VPS52, NLRC5, NDUFC2-KCTD14, SETMAR, SHTN1, ADD2, PLK3, ERMN, PIGL, S100B, MALRD1, LRRC7, TMEM192, DDIT4L, MYRF, MCRS1, PNMA1, GLRB, PCK1, RINL, CIMAP1B, AFF2, ASPNAT, AKR1C1, MS4A7, IDH2, HIP1R, PXK, SULT1B1, CACNB1, TAS2R4, NEK8, CSMD3, CDKN2AIP, MRPL30, TRIL, CDC42EP5, ARMC5, SERHL2, SERPINE2, MATCAP2, NTM, SNX3, SLITRK2, KCNMB4, DPH7, SLCO1C1, GPSM1, FANCM, PNMA8A, SPAAR, DCC, ALG10B, FBLN2, PANX1, NABP1, ENTPD1, SLC2A1, TSPYL4, ZNF25, TBC1D30, PIGQ, PFAS, RFXAP, DDX39A, LIPE, HS6ST3, LRP2BP, BMAL1, NET1, MTMR7, ZIC4, IL15, PJVK, COMMD8, TMEM203, HLA-DMA, TMEM144, ODAD3, CNTN2, NRXN2, PET117, ANLN, ALDH5A1, CA8, IMP3, RASGRP1, MTHFSD, HMGCS1, RAB29, ST6GALNAC1, KIF1A, CRYL1, POPDC1, SCIN, HEPN1, PLPPR3, CFTR, MLC1, CP, GAMT, PLPPR1, PCDH9, SLC38A2, GIMAP5, MAOB, HSPA12B, SLAIN1, SEZ6L, THSD4, FAM227B, BCORL1, NAALADL2, GGH, DTX4, CKB, CLU, CRYZ, NOC4L, CCDC191, LMCD1, TIMP4, ITGB8, FUOM, NTSR2, SLC26A5, ANP32E, WDR46, DNMT3B, HSPB1, GEM, GRIK2, MYOM2, BAP1, ATP6V0E2, KLHL32, CCDC18, MAG, POMC, SDK2, COTL1, SPOCD1, PIK3AP1, MOBP, NTRK2, ITPRID1, COL9A2, ANK3, IRF1, TPBG, ZSCAN22, TIAM1, MRPL58, PSMG4, ABCA2, SPOCK1, PLA2G6, ZNF583, KIF6, CYRIA, ZNF397, KCNQ5, LAPTM5, HOOK2, DHCR7, VPS25, GRIA3, POU3F3, RCC1L, ASB4, DPYSL3, AP4M1, SHROOM2, PGCKA1, NCAM2, SSTR2, GXYLT2, ASAH2B, CSRP1, VNN2, NHLRC3, CDH19, PPM1H, NPIPB12, SLC6A20, RANBP3L, HSP90AA1, ZNF714, CSMD1, SEM1, FBXO27, SPTBN4, KLRD1, SLC5A3, CASTOR2, SLC22A15, APLNR, NR6A1, FZD2, DONSON, EFNA5, CNIH3, CARMIL3, ZNF711, PRKCZ, SLC16A6, CERCAM, MANEAL, PALM2AKAP2, VAV1, FSTL3, SLA, FNDC4, HEY1, AQP4, PLLP, SLC5A11, INSYN2B, SLC29A2, DNAJB1, RNF44, DNAJA4, LMTK1, NRXN3, CHST2, PLA1A, ANKRD28, CORO7, CAVIN2, IKZF4, ADRA2C, KLK6, TMC1, QTRT1, SCART1, RBM11, GPR158, GCNA, FBXL18, FOLH1, KCNE3, DPYSL5, OSBPL7, MT3, PPP2R2B, ZFTA, FBXL2, TRIM2, TENM3, CFAP410, RAB3C, SEMA3G, TMEM178A, ZNF778, CHORDC1, MEI4, TTYH2, ZNF616, SPATA13, LRIF1, XPO5, NUF2, FAM107A, HSPA4, UQCC5, MAL, CIITA, LRRIQ1, LINGO1, AKR1C3, CD109, SCD, PGAM2, GALNT17, RTL5, STIP1, IGFBP3, SV2A, NAP1L2, MYBPC1, STPG1, FLRT2, ENHO, JKAMP, CADM3, PLCG1, ROBO2, PRR5-ARHGAP8, ROGDI, SBF1, SEMA3C
Column: 12859_2024_5935_MOESM3_ESM.xlsx-Pericytes-gene

Paper: PMC11443813 (part 2 of 2)
